Gene lists read by software from the paper's tables and supplementary files (Rummagene). Names were converted to human gene symbols, whatever the organism studied; row order is not kept.

Genes (12): BBC3 CASP8 CELF1 CNOT4 FADD FAM133B JAGN1 LCE1D RASA1 RBMX2 SEC63 SRRD
Column: 42003_2024_6129_MOESM3_ESM.xlsx-Supplementary_Data_4-Unnamed_1

Genes (10): ARHGAP11A BCL2L1 GPHRA LCMT1 MCL1 MND1 RPS4Y1 SLC12A1 XPO5 ZNF211
Column: 42003_2024_6129_MOESM3_ESM.xlsx-Supplementary_Data_5-Unnamed_1

Paper: PMC11006667
